Gene lists read by software from the paper's tables and supplementary files (Rummagene). Names were converted to human gene symbols, whatever the organism studied; row order is not kept.

Genes (289): ABCC2, ABCC9, ABRA, ACAA1, ACE2, ACER2, ACER3, ACOXL, ACTA1, ACTC1, ACTL6B, ACTN2, ACTN3, ADCY5, ADORA1, ADPRH, ADRA1A, AEBP1, AGO2, AKR1B1, AKR1C1, AKR1D1, ALDH1L1, ALDH3A1, ALDOA, ALOX12B, AMPD1, ANK1, ANKRD1, ANKRD23, AOC2, APOBEC2, ASAH2, ATP2A1, ATP2B3, ATP6V0A4, AURKC, BICD1, BIN1, CACNA1C, CACNA1S, CAMK2B, CASQ1, CAV3, CAVIN4, CCL26, CCL27, CD36, CDK10, CEACAM16, CEP131, CHADL, CHDH, CHMP4C, CLDN11, CLU, CMYA5, CORO6, CP, CRYAB, CSRP3, CUBN, CYFIP2, CYP7A1, DECR2, DES, DHRS7C, DHX9, DLAT, DPYS, DPYSL3, EFEMP2, ELN, EML1, ENPEP, EPB41, EPHA5, EPHB1, FAAH, FASN, FER, FERMT2, FHIT, FHL3, FHL5, FLNC, FMO2, FMO5, FOXA1, FZD9, GALE, GAPDH, GAS2L3, GBE1, GCNT3, GFAP, GJC1, GMPR, GNAI1, GRID2, GRIK4, GSN, HCN4, HOMER2, HOXA13, HRC, HSD17B12, HSPB1, IL33R, ISG20, ITGB1BP2, KANK1, KANK3, KCNAB1, KCNE4, KCNE5, KIF1A, KIF5C, KIFC2, KITLG, KLB, KLHL40, KLHL41, KPTN, KRT26, KRT33A, KRT34, KRT36, KRT39, KRT40, KRT79, KRT84, KY, LDB3, LDHD, LMOD2, LMOD3, LOXL3, LPP, LRRC39, LSP1, LY6G6D, LYZ, MACROD1, MAK, MAPRE3, ME1, MFAP4, MGAT4A, MPDZ, MYBPC1, MYF6, MYH1, MYH7, MYH7B, MYL1, MYL11, MYL2, MYL3, MYL6B, MYLK, MYLK2, MYLK3, MYO18B, MYO1B, MYOC, MYOG, MYOM2, MYOM3, MYOT, MYOZ1, MYOZ2, MYOZ3, MYPN, NEB, NFASC, NRAP, OBSCN, P3H1, P3H3, PACSIN1, PARK7, PCLO, PCYOX1, PCYOX1L, PDHA1, PDLIM3, PDPN, PGLYRP1, PGLYRP3, PIK3AP1, PITX3, PKD2L1, PLOD2, PLXNA4, PM20D1, POLL, PPARG, PPP1R12A, PPP1R9A, PRKCZ, PSTPIP1, PTGS1, PTH1R, PYCR1, QSOX1, RAC3, RAPGEF3, RETSAT, REV3L, RFLNA, RHOT2, RIMS2, RND1, ROR1, RTN2, RYR1, S100A8, SAMD14, SARDH, SCD, SCD5, SCN1A, SDR9C7, SFRP1, SHOX2, SIGLEC15, SLC16A3, SLC1A6, SLC28A3, SLC6A2, SLC6A6, SLC8A1, SLIT2, SMO, SMPX, SMTNL1, SNCA, SNTA1, SNX10, SORBS1, SPRED3, SPTB, STAC3, SYN1, SYNE3, SYNPO2, SYNPO2L, SYT9, TBC1D20, TCAP, TECRL, TENM1, TF, THSD4, THSD7A, TLR8, TMEM86B, TMOD1, TMOD4, TMSB15A, TMSB15B, TNNC1, TNNC2, TNNI1, TNNI2, TNNI3, TNNT1, TNNT3, TNS1, TPM2, TPM3, TRIM54, TRIM63, TRPC4, TRPC6, TTN, TUBA8, TWF1, TYR, UNC13C, USH1C, UTRN, VCL, VILL, WNT5B, XIRP1, XIRP2, ZNF664-RFLNA
Column: ijbsv19p2740s3.xlsx-Cytoskeleton-lateral_vs_medial
Caption: Supplementary table 5  Click here for additional data file

Genes (97): ABCC9, ACTL6B, ADCY1, ADGRV1, ADPRH, ALDH1A2, ALDOA, AOC2, ASPA, ATP6V0A4, CACNA1C, CAMK2B, CHADL, CHD5, CLDN11, CLU, CP, DCP2, DEK, DLC1, DPYSL3, ELN, ENPEP, EPB41, EPHA5, EPHB1, FAAH, FAAH2, FER, FGD4, FHL3, FMO2, FRMD7, FZD9, GALE, GAPDH, GFAP, GPM6B, GRIK4, HCN4, ITGB3, ITSN1, KLHL4, KLHL40, KRT26, KRT84, KY, MACROD1, METTL16, MFAP4, MGAT4A, MICAL2, MNS1, NOX4, OBSCN, P3H3, PCLO, PDPN, PITX3, PKD2L1, PLOD2, PLXNA4, POLQ, PPP1R9A, PRKCZ, PROX1, QSOX1, RFLNA, RND2, RND3, RTN2, RYR2, SARDH, SCD5, SCN1A, SLC16A3, SLC1A6, SLC28A1, SLC28A2, SLC6A4, SLC8A1, SLIT2, SMPD1, SNTA1, SYN1, SYNE3, TF, THSD4, TM7SF2, TMOD3, TNNT2, TPM2, UCHL1, UNC13C, UTRN, VASH2, ZNF664-RFLNA
Column: ijbsv19p2740s3.xlsx-Cytoskeleton-lateral_vs_middle
Caption: Supplementary table 5  Click here for additional data file

Genes (43): ACAA1, ACE2, ADAT3, ADCY1, ADCY5, ADORA1, ALDH1L1, ALOX12B, CALB1, CCL27, CD36, EPS8L1, FAAH2, FASN, FGF13, GAS2L3, GYS2, HBB, HENMT1, HSD17B12, KCNE5, KLB, KRT24, KRT40, ME1, NFASC, PCLO, PDZK1, PPARG, RDH5, RETSAT, RND1, S100A8, SCD, SDR16C5, SDR9C7, SLC28A3, SNCA, SRD5A2, STAP1, TLR10, TNNI3, VILL
Column: ijbsv19p2740s3.xlsx-Cytoskeleton-middle_vs_medial
Caption: Supplementary table 5  Click here for additional data file

Genes (136): ABCC2, ACE2, ACER2, ACTC1, ACTN2, ACTN3, ADAMTS5, ADGRB3, ADGRL3, AKR1B1, ANKRD23, APOD, BMPR2, C1QL1, CADM4, CAV3, CBL, CBLN4, CDH13, CDH19, CDH20, CDH6, CDH7, CLDN11, CLDN8, CLMP, CNKSR1, COL16A1, COL3A1, COLQ, COMP, DES, EPHB1, EPHB2, FBLN7, FERMT2, FGF1, FGFR4, FGFRL1, FHL3, FLNC, FRMD5, FZD4, GFAP, GJB3, GJC1, GJC3, GPC6, GREM1, GRID2, GRIP1, GSN, HEPACAM, HSPB1, ICAM4, IL33R, ITGA1, ITGA10, ITGB1BP2, ITGB6, JAG1, KCNA2, KCNJ11, KIF5C, LAMB1, LAMC1, LDB3, LMO7, LOXL3, LPP, LRFN1, LRFN3, LRRC4B, LRRTM3, MAGI3, MCAM, MFGE8, MPDZ, MUSK, MYH1, MYOC, NFASC, NGFR, NRAP, NRCAM, NRXN1, OBSCN, PANX2, PARK7, PCLO, PDE3B, PDLIM3, PLP1, PPP1R12A, PPP1R9A, PRKCG, PRKCZ, RAB3A, RAC3, RND1, ROBO2, RPL18, RPL8, RPS11, RPS14, RPS16, RPS19, RPS5, RPS7, RPS9, S1PR3, SCARF2, SFRP1, SFRP2, SLC8A1, SLITRK1, SMPX, SNCA, SORBS1, SRPX2, SYNPO2, THBS4, TLE2, TNS1, TRPC4, TRPC6, TSPAN4, TWF1, UTRN, VCL, VTN, WNK4, XIRP1, XIRP2, YBX3, ZDHHC2
Column: ijbsv19p2740s3.xlsx-cell-ECM_interactions-lateral_vs_medial
Caption: Supplementary table 5  Click here for additional data file

Genes (60): ADAM10, ADAM9, AKAP12, APOD, BDNF, BMPR2, C1QL1, CBL, CDH13, CDH18, CDH6, CLDN11, CLDN23, COL13A1, COLQ, COMP, DLC1, EFNB2, EPHB1, FBLN7, FGFR3, FGFR4, FGFRL1, FHL3, FZD4, GFAP, GJC3, GPC6, GPM6B, GREM1, IGF1, ITGB3, KIAA1210, KRAS, LIN7B, LRRTM3, MAGI3, MFGE8, NOX4, OBSCN, PANX2, PCLO, PEAK1, PPP1R9A, PRKAR2A, PRKCZ, RELN, RND3, ROBO2, SEMA7A, SLC6A4, SLC8A1, SLITRK3, SRPX2, TMOD3, UTRN, VTN, WNK1, WNK4, YBX3
Column: ijbsv19p2740s3.xlsx-cell-ECM_interactions-lateral_vs_middle
Caption: Supplementary table 5  Click here for additional data file

Genes (17): ACE2, ACHE, AQP7, CBLN4, CDH19, FGF13, HEPACAM, ICAM4, ITGAM, LGALS12, NFASC, NGFR, PCLO, PLP1, RND1, S1PR3, SNCA
Column: ijbsv19p2740s3.xlsx-cell-ECM_interactions-middle_vs_medial
Caption: Supplementary table 5  Click here for additional data file

Genes (219): ACAA1, ACAN, ACER2, ACOXL, ACSL1, ACSL5, ACSL6, ACSS2, ACTN2, ACTN3, ADAMTS12, ADAMTS15, ADAMTS16, ADAMTS2, ADAMTS20, ADAMTS5, ADAMTSL2, ADAMTSL4, ADIPOQ, ADTRP, AEBP1, AKT2, ALB, ANGPT4, ANGPTL4, ANGPTL5, ANGPTL7, ANOS1, ANXA4, APOD, ATP2A1, B3GAT1, BGN, BMPR1B, BMPR2, C1QL1, C1QL3, C1QTNF6, C1QTNF8, CA5B, CAMK2A, CASP1, CASQ1, CBLN4, CD36, CDH13, CHADL, CHDH, CHPF, CHRDL2, CHST11, CHST12, CHST13, CILP, CKMT2, CLU, CNMD, COCH, COL11A1, COL11A2, COL15A1, COL16A1, COL27A1, COL28A1, COL2A1, COL3A1, COL4A1, COL4A2, COL4A5, COL5A3, COL8A1, COL9A2, COL9A3, COLEC11, COLGALT2, COLQ, COMP, COQ10A, COQ8A, COXFA4L2, CS, CST3, CTHRC1, CTSL, CYP7A1, CYTL1, DLAT, DLX2, DLX5, DMPK, DPYSL3, EFEMP2, ELN, ETNPPL, EYA2, F3, F7, FASTK, FCN1, FCN2, FERMT2, FGF6, FGFBP3, FGFR4, FIGN, FMOD, FRZB, FZD9, GDF10, GDF5, GFAP, GHR, GLDN, GPC1, GPC6, GREM1, HAPLN3, HK2, HMMR, HOXB3, HSD17B12, ITGA1, ITGA10, ITGB6, JAG1, LAMB1, LAMC1, LDHD, LEFTY2, LMAN1L, LOXL3, LRRC15, LUM, MATN1, MATN3, MATN4, MELTF, MFAP4, MFGE8, MGP, MIA, MIEF2, MLLT11, MMP25, MMP3, MMP7, MRPL12, MUSK, MYOC, NDP, NMNAT3, NOG, NTN4, OSCAR, OXCT1, P3H1, P3H3, PARK7, PC, PCOLCE2, PDHA1, PDPN, PEX5L, PITX1, POSTN, PPARG, PRELP, PRKCZ, PTH1R, PTX3, PXYLP1, PYCR1, QSOX1, RARRES2, RCN3, RFLNA, RHOT2, S100A8, S100A9, SARDH, SBSPON, SERPINA1, SFRP1, SFRP2, SHOX2, SLC25A34, SLC25A4, SLC25A48, SLC4A11, SLC8A3, SLIT2, SMOC1, SMOC2, SNCA, SNED1, SOD3, SORBS1, SOX9, SPARC, SRPX2, STAR, SUSD5, TCF15, TENM1, THBS4, THEM5, THSD4, TMEM135, TTN, UBA52, UCP3, UTRN, VCL, VIT, VTN, WNT2B, WNT5B, ZNF664-RFLNA, ZP2
Column: ijbsv19p2740s3.xlsx-chondrogenesis-lateral_vs_medial
Caption: Supplementary table 5  Click here for additional data file

Genes (119): ACAN, ACSL5, ACSL6, ADAM10, ADAM9, ADAMTS12, ADAMTS2, ALAS2, ALB, ANGPT4, ANGPTL1, ANGPTL4, ANGPTL5, ANOS1, APOD, BGN, BMPR1B, BMPR2, C1QL1, C1QTNF6, C1QTNF8, CDH13, CHADL, CHI3L1, CHRDL2, CHST11, CLU, CNMD, COCH, COL11A1, COL11A2, COL13A1, COL19A1, COL27A1, COL2A1, COL4A4, COL8A1, COL9A2, COL9A3, COLGALT2, COLQ, COMP, COQ10A, COXFA4L2, CTHRC1, CYTL1, DLC1, DPYSL3, ELN, F7, FGF6, FGFBP3, FGFR3, FGFR4, FRZB, FZD9, GFAP, GLDN, GPC1, GPC6, GPM6B, GREM1, HAPLN1, HGF, IGF1, ITGB3, KLK4, KRAS, LEFTY2, MATN1, MATN3, MEF2A, MELTF, MEX3C, MFAP4, MFGE8, MIA, MLLT11, MMP25, MMRN1, NOG, OXCT1, P3H3, PCOLCE2, PDPN, PEAK1, PEX5L, PRELP, PRKCZ, PXYLP1, QSOX1, RARRES2, RFLNA, SARDH, SEMA7A, SERPINA1, SLC25A4, SLC25A48, SLC4A11, SLC8A3, SLIT2, SMOC1, SMOC2, SNED1, SOX9, SRPX2, SUSD5, THEM5, THSD4, TNFRSF11B, UCHL1, UCN, UTRN, VIT, VTN, WNT2, WNT2B, XYLT1, ZNF664-RFLNA
Column: ijbsv19p2740s3.xlsx-chondrogenesis-lateral_vs_middle
Caption: Supplementary table 5  Click here for additional data file

Genes (35): ACAA1, ACHE, ACSL1, ADAMTS16, ADIPOQ, B3GAT1, CASP1, CBLN4, CD36, CHST13, CILP, COL28A1, FCN2, FIBCD1, GDF5, GLDN, HRK, HSD17B12, IL6, LAMB4, LMAN1L, LYVE1, MMP13, MMP3, MMP7, PC, PPARG, S100A8, S100A9, SLC25A34, SNCA, STAR, UCP3, WNT2, ZP2
Column: ijbsv19p2740s3.xlsx-chondrogenesis-middle_vs_medial
Caption: Supplementary table 5  Click here for additional data file

Genes (1993): AADAT, AANAT, AAR2, ABCB1, ABCB10, ABCB5, ABCB8, ABCC8, ABCD1, ABCF2, ABCG5, ABI1, ABO, ACAD8, ACKR4, ACOT6, ACOT7, ACP5, ACP7, ACSL3, ACSL6, ACSM5, ACSS2, ACTL7A, ACTN1, ACTR5, ADAM15, ADAM33, ADAMDEC1, ADAMTS10, ADAMTS14, ADAMTS16, ADAMTS2, ADAMTS4, ADAMTSL5, ADAT1, ADGRB1, ADGRG6, ADGRL1, ADIRF, ADPRM, ADRA2A, ADRA2B, ADRB1, AGBL1, AGER, AGFG1, AGR2, AGR3, AGXT, AHCY, AIRE, AJAP1, AKIP1, AKT1, ALAD, ALDH18A1, ALDOA, ALDOC, ALG8, ALK, ALPL, AMPD3, ANGEL2, ANKDD1B, ANKRD1, ANKRD22, ANKRD30BL, ANKRD44, ANXA11, AP1G1, AP1G2, AP3S1, AP3S2, APBA2, APELA, APOBEC3B, APOC2, APOC3, APOM, AQP1, AQP11, AQP5, AQP7, ARFGAP1, ARHGAP10, ARHGAP22, ARHGAP24, ARHGAP26, ARHGAP31, ARHGAP36, ARHGAP42, ARHGAP44, ARHGDIA, ARHGEF10, ARHGEF18, ARHGEF39, ARHGEF4, ARID3B, ARK2C, ARL11, ARL4D, ARL6IP6, ARMS2, ARPC2, ARPC4, ARRB2, ARSB, ASAH1, ASAP3, ASCL4, ASPA, ASPNAT, ATAD2, ATAD3A, ATAD3B, ATL3, ATOH8, ATOX1, ATP13A5, ATP5F1D, ATP5MF-PTCD1, ATP6V1H, ATP8A1, ATXN3, ATXN7L3, ATXN7L3B, AVPR1B, AXIN1, AZIN1, B3GALT2, B3GAT1, B3GNT7, B3GNT9, BACE1, BAG6, BANF2, BANP, BARX1, BASP1, BAX, BBOX1, BBS1, BCL11A, BDKRB1, BEST1, BEST4, BEX1, BIN1, BLCAP, BLNK, BLOC1S1, BMP5, BOLA1, BSPRY, BTBD9, BTN1A1, BTN2A1, C10orf105, C12orf57, C13orf42, C14orf132, C14orf180, C18orf63, C19orf18, C19orf81, C1QB, C1QC, C1QTNF6, C1orf116, C1orf122, C1orf146, C1orf185, C1orf216, C1orf226, C20orf144, C20orf173, C2orf72, C3orf49, C3orf80, C4B, C4orf50, C8orf58, C9orf153, CA12, CA3, CA6, CABLES2, CABS1, CACFD1, CACNA1H, CACNA2D3, CACNB1, CACNB2, CACNG3, CACNG7, CACNG8, CAD, CADM1, CALCA, CALM3, CALML4, CALML5, CAMKV, CAP1, CAPN13, CAPN2, CAPN5, CAPN6, CAPN8, CARF, CARMIL1, CARNS1, CASKIN2, CASP4, CASZ1, CATSPERH, CBL, CBLN4, CBX6, CBX7, CCDC106, CCDC124, CCDC160, CCDC172, CCDC18, CCDC182, CCDC183, CCDC198, CCDC28B, CCDC50, CCDC7, CCDC74A, CCDC74B, CCDC8, CCDC80, CCDC86, CCDC88B, CCDC97, CCDC9B, CCK, CCL13, CCL14, CCS, CCT7, CCT8L2, CD163, CD164, CD19, CD1A, CD300LD, CD37, CD63, CDC42EP4, CDH17, CDH22, CDHR3, CDKN1C, CDKN2A, CDO1, CDSN, CEBPZOS, CELA2A, CELA3B, CENPK, CENPN, CENPW, CEP126, CEP131, CEP290, CEP41, CEP44, CEP55, CEP89, CERS4, CFAP100, CFAP126, CFAP161, CFAP44, CFAP70, CFAP74, CFAP97D2, CFHR1, CGB7, CGREF1, CHCT1, CHD8, CHFR, CHL1, CHRDL1, CHRNB1, CHRNG, CHST11, CHST14, CIART, CIMIP2A, CIMIP4, CIPC, CIRBP, CIROZ, CITED1, CLASP1, CLCNKB, CLDN8, CLEC17A, CLEC18C, CLEC1B, CLEC7A, CLIC3, CLN3, CLPB, CLPP, CLPSL1, CLPTM1, CLRN1, CLSPN, CNDP1, CNGA1, CNGA2, CNGB3, CNNM3, CNOT10, CNOT3, CNP, CNPY2, CNTN2, CNTN3, COG1, COL12A1, COL17A1, COL9A1, COLGALT1, COLGALT2, COMMD4, COPG1, COPRS, COPS6, COQ10A, COQ8A, CORIN, CORO1A, CORO7, CORO7-PAM16, COX5B, COX8A, CPE, CPNE9, CPSF1, CPSF6, CPXM1, CPXM2, CPZ, CRACR2A, CRB3, CRISPLD1, CRLF1, CRNN, CRY2, CRYBB1, CRYBG1, CSF1, CSMD2, CSPG5, CST1, CST11, CST8, CSTF2, CTC1, CTDP1, CTDSP1, CTDSP2, CTHRC1, CTIF, CTRB1, CTXND1, CUEDC1, CWH43, CXCL16, CXCL5, CXCL6, CXCR3, CYB5D1, CYBA, CYBB, CYFIP2, CYGB, CYP20A1, CYP2C19, CYP2C9, CYP2W1, CYP3A7, CYP4A11, CYP4F12, CYP4Z1, CYS1, DACT3, DAOA, DAPK2, DBN1, DCAF12L1, DCAF4L2, DCDC2, DCHS1, DCTN3, DCXR, DDR1, DDX19A, DDX20, DDX28, DDX47, DDX50, DECR1, DEFA6, DEFB118, DEFB132, DEFB136, DENND4C, DENND5A, DGAT1, DGCR8, DGKD, DHRS4, DHRS4L2, DHX30, DHX37, DIO3, DIRAS3, DISP3, DLEU7, DLX1, DLX6, DMAC2, DMWD, DNAH5, DNAH8, DNAJB2, DNAJC9, DNMBP, DNMT3L, DOC2A, DOCK2, DOK5, DPPA5, DPY19L1, DPYSL2, DRC3, DRD3, DRD5, DRGX, DSCAML1, DSEL, DUS3L, DUSP12, DUSP23, DUSP6, DUXB, DVL1, DVL3, DXO, DYNLL2, DYNLRB1, E4F1, EBF3, ECEL1, ECHS1, ECM1, ECSIT, EDDM3A, EDN2, EEF1B2, EFCC1, EFHC1, EFNA1, EFNA2, EFNA5, EGFL6, EGFL7, EGR2, EGR3, EHD2, EHF, EIF3M, EIF4E, EIF4E1B, EIF4EBP2, EIF4H, EIF5AL1, ELOA, ELOB, ELOVL7, EMC1, EMC10, EMC3, EMC4, EMC6, ENGASE, ENPP6, ENTHD1, ENTPD6, ENTPD7, ENTR1, EPB41L3, EPG5, EPHA10, EPHB4, EPHB6, EPM2A, EPX, ERBB3, ERI3, ERN2, ERP27, ETNPPL, ETV2, EXOC4, EXOSC2, EXOSC5, EXOSC9, EYA1, EYA3, F2R, F2RL1, FABP1, FAIM2, FAM110A, FAM120A, FAM120C, FAM131C, FAM174A, FAM177B, FAM180A, FAM180B, FAM204A, FAM20C, FAM217A, FAM234B, FAM43B, FAM76A, FAM81B, FAM9A, FANCD2, FARS2, FASTKD4, FAXDC2, FBLN7, FBN3, FBRS, FBXL12, FBXO10, FBXO25, FBXO4, FBXO5, FCGBP, FDX2, FEM1A, FER, FERMT3, FFAR2, FFAR4, FGF17, FGF18, FGF5, FGF9, FGFRL1, FGGY, FGL1, FGL2, FHL3, FHL5, FIBCD1, FIZ1, FLG, FLRT1, FLT4, FNDC8, FNIP1, FOXA3, FOXB1, FOXC1, FOXE1, FOXE3, FOXJ1, FOXL2, FOXRED2, FREM3, FRG2C, FSD1L, FSIP1, FSTL1, FTO, FUCA1, FUNDC1, FURIN, FUT2, FUT9, FXYD5, FYB2, FZD2, FZD8, GAA, GAB4, GABARAPL1, GABRA6, GABRE, GALE, GALNT18, GAN, GATA3, GBA1, GBF1, GBP3, GCA, GCC1, GCDH, GCKR, GCNT3, GCSAML, GDF7, GFAP, GGT1, GGT6, GH2, GHRL, GINS2, GJA9, GJB6, GLDC, GLI2, GLO1, GLS2, GLTPD2, GNB2, GNB5, GNG10, GNG3, GNG4, GNGT2, GOLGA3, GOLGA7B, GOLGA8T, GOLM1, GOLPH3, GOSR1, GP2, GPAM, GPBAR1, GPD1L, GPD2, GPM6A, GPM6B, GPR139, GPR160, GPR162, GPR25, GPR39, GPR52, GPRASP3, GPRC5A, GPS1, GPT, GREM1, GRIN1, GRINA, GRTP1, GRXCR1, GRXCR2, GSC, GSDME, GSG1L, GSTA3, GSTM2, GSX1, GTF3C1, GTPBP2, HAPLN2, HAS1, HAUS1, HAUS3, HBB, HBD, HBQ1, HCN3, HDAC3, HDGF, HEBP1, HECTD3, HECTD4, HELB, HELZ2, HEPACAM, HEPH, HEPN1, HERC6, HES2, HES5, HHATL, HIPK4, HIVEP2, HIVEP3, HJURP, HJV, HLA-DRA, HLA-F, HMG20B, HMGCL, HMOX2, HNF1B, HNRNPA0, HNRNPA2B1, HNRNPH1, HNRNPUL1, HOMER3, HOXA1, HOXA2, HOXC10, HOXC11, HOXC9, HOXD10, HOXD12, HOXD8, HP1BP3, HPCAL1, HPGD, HPS1, HR, HRAS, HRCT1, HSH2D, HSPA12A, HSPA1A, HSPA8, HSPB1, HSPB9, HTR2B, HTR3B, HTR3C, HTR3E, HTR4, HUNK, HUWE1, HYAL2, IDE, IDS, IER2, IER3, IFFO2, IFITM10, IFITM2, IFITM5, IFNA6, IFNL1, IFT38, IFT43, IFT54, IFT74, IGF2, IGFL4, IGIP, IGLON5, IGSF10, IGSF21, IKZF2, IL17RB, IL17RE, IL18RAP, IL19, IL1A, IL20RA, IL37, IL4R, ILDR1, INF2, INHBB, INHBE, INKA2, INO80, INO80E, INPP4A, INPP5A, INPPL1, INS-IGF2, INSM1, INSYN1, IQCH, IRF2BPL, IRF6, IRGM, ISLR2, ITGA3, ITGB1BP2, ITGB2, ITK, ITM2A, ITPKA, ITPRID2, IZUMO1, JAG2, JARID2, KANK4, KATNAL1, KATNB1, KBTBD11, KCNA2, KCNB1, KCNC3, KCNC4, KCNE5, KCNG1, KCNH3, KCNIP1, KCNJ10, KCNMB4, KCNN1, KCNQ2, KCNQ5, KCNT2, KCTD1, KCTD11, KCTD21, KDELR3, KDM2B, KERA, KHDC3L, KHDRBS1, KHK, KIAA1217, KIAA1549L, KIAA1958, KIF12, KIF13B, KIF22, KIF27, KIF2C, KIFC2, KIFC3, KIR2DL1, KIR3DL2, KISS1, KLC2, KLF10, KLHDC9, KLHL32, KLK2, KLK4, KLK8, KPNA2, KRABD4, KREMEN1, KRT13, KRT14, KRT19, KRT25, KRT28, KRT5, KRT6C, KRT7, KRT79, KRT85, KRTAP10-12, KRTAP12-3, KRTAP19-3, KRTAP20-1, KRTAP20-3, KRTAP22-1, KRTAP27-1, KRTAP29-1, KRTAP5-11, KRTAP5-3, KRTAP6-1, KRTAP6-3, KRTAP9-7, KXD1, KYAT1, KYAT3, L3HYPDH, LAIR1, LAMA1, LAMA5, LAMC3, LAMP3, LAMTOR5, LARGE1, LARP1B, LARP4, LASP1, LBX1, LCA5, LCN9, LDB1, LDB2, LDLRAD4, LENEP, LENG8, LGALS14, LGALS16, LGI3, LHFPL2, LHFPL5, LHX1, LHX5, LILRA5, LILRB2, LIM2, LIMCH1, LIN7B, LINC02210-CRHR1, LINGO4, LIPA, LMBRD1, LMF1, LMF2, LMNTD2, LONRF3, LOXL3, LPAR4, LPO, LPP, LRFN1, LRIG1, LRIG3, LRPPRC, LRRC14B, LRRC43, LRRC49, LRRC55, LRRC66, LRRFIP2, LRRN1, LRRN4CL, LRTM1, LRTM2, LSM14B, LSM3, LSS, LTBP1, LTC4S, LY6D, LYAR, LYNX1, LYPD4, LYPD6B, LYRM9, LYSMD1, MAB21L2, MAD2L1BP, MAD2L2, MAF, MAFB, MAGEA12, MAGEA6, MAGEB1, MAGEB16, MAGEB5, MAGED2, MAGI2, MAGIX, MAMDC4, MANF, MAP1B, MAP1LC3C, MAP2K5, MAPK13, MAPK4, MAPK8IP3, MAPRE3, MARK2, MAS1, MASP2, MAST1, MATN2, MAZ, MB, MBNL3, MBTD1, MC1R, MCF2L, MCL1, MCM10, MDH1B, ME3, MED15, MEDAG, MEF2B, MEIKIN, MFRP, MFSD1, MFSD6, MGAT5, MGMT, MGP, MICA, MICAL1, MICAL2, MICB, MIEF2, MINDY1, MIP, MIPOL1, MIS18A, MKNK2, MLLT6, MMP15, MMP24, MMS19, MOB4, MORN3, MOXD1, MPEG1, MPG, MPP7, MPPE1, MPPED2, MPV17, MRGPRG, MRGPRX3, MROH2B, MRPL20, MRPL21, MRPL40, MRPL9, MRPS18B, MSL1, MSTO1, MSX1, MT-ND4, MTMR1, MTMR14, MTNR1A, MTRF1L, MTUS1, MUC16, MUC5AC, MUCL1, MXD4, MXRA5, MYBBP1A, MYCBP2, MYEOV, MYF6, MYH13, MYH7, MYH7B, MYH9, MYL2, MYL3, MYL6, MYO1C, MYO1D, MYO3A, MYO5C, MYO6, MYO7A, MYOCOS, MYSM1, MZT2B, NAA15, NACA, NACC2, NAIF1, NANOGNB, NANOS2, NAT10, NATD1, NAV1, NBPF3, NBPF6, NBR1, NCAM1, NCAPG2, NCBP2, NCCRP1, NCS1, NDE1, NDP, NDUFA7, NDUFAF8, NDUFB11, NDUFS3, NDUFS7, NDUFV1, NEBL, NECAP2, NECTIN1, NEDD4, NELL2, NEU3, NEUROG2, NF1, NFASC, NFATC4, NGF, NHSL3, NID2, NIPAL3, NKD1, NLE1, NLGN4X, NLRX1, NMUR1, NOC2L, NOL4L, NOMO2, NOTCH1, NOTCH3, NOTO, NPAS2, NPBWR2, NPC1, NPFFR1, NPHP4, NPM3, NPY4R2, NPY5R, NR4A1, NRBP2, NRG3, NSFL1C, NSMCE4A, NSUN7, NTHL1, NTN4, NUDT14, NUDT3, NUMBL, NUP210, NUP93, NUPR1, NVL, NXF1, NXPE1, NXPH4, NYNRIN, NYX, OASL, OBSL1, OGFOD2, OGFR, OLA1, OPA1, OPALIN, OPRK1, OPTN, OR10A3, OR10K1, OR13H1, OR14A2, OR1A1, OR1I1, OR1L6, OR2A25, OR2A5, OR2B2, OR2C1, OR2D3, OR2L2, OR2M4, OR2T33, OR2T6, OR3A1, OR4C5, OR4F5, OR4S2, OR51A7, OR52B6, OR52M1, OR56A1, OR5A2, OR5M11, OR6N1, OR6N2, OR8B8, OR8J3, OR9A4, OR9K2, OSBPL9, OSER1, OTOG, OTOP3, OTOR, OTUD7B, OTX1, OXT, P2RX1, P2RY11, P2RY12, P2RY13, P2RY4, PABPC1, PABPC4, PACSIN1, PADI1, PAEP, PAFAH1B3, PAIP2B, PAK1, PAK1IP1, PAK3, PAK6, PALMD, PANK1, PAPPA2, PAPSS1, PARP16, PARVB, PASK, PAX3, PAX4, PAX8, PCARE, PCBD1, PCDH12, PCDH9, PCDHB10, PCDHB14, PCDHB2, PCDHGB3, PCF11, PCGF2, PCGF3, PCIF1, PCNX1, PCNX2, PCP4, PCSK1, PCSK4, PCYOX1L, PDCD1LG2, PDCD6IP, PDE1C, PDE4A, PDE4C, PDE4D, PDE6B, PDE8A, PDE8B, PDK2, PDLIM2, PDLIM5, PDZD11, PDZK1, PEG3, PEPD, PFAS, PGAP3, PGBD5, PGRMC2, PHETA2, PHF11, PHKG1, PHPT1, PHYKPL, PI16, PIGL, PIGQ, PIK3R1, PIK3R3, PIM1, PIP, PIP4P1, PJA2, PKD1L1, PKHD1, PKM, PKNOX2, PLA2G12B, PLA2G4D, PLA2G4E, PLA2G6, PLCD3, PLCD4, PLCE1, PLD6, PLEKHA5, PLEKHF1, PLEKHG7, PLEKHH1, PLET1, PLIN1, PLK3, PLPP2, PLXNC1, PMCH, PMF1-BGLAP, PMIS2, PNLIPRP3, PNMA5, PNMA8A, PNMA8C, POC1B, POLA1, POLD1, POLE, POLI, POLK, POLR1A, POLR2D, POLR2F, POLR2J3, POMC, PON2, POU3F3, PPBP, PPFIA4, PPIC, PPP1CB, PPP1R12A, PPP1R14A, PPP1R18, PPP1R1B, PPP1R36, PPP1R9B, PPP4C, PPP4R2, PPT2, PPY, PRAC1, PRB3, PRDM16, PRDX1, PRG3, PRH2, PRICKLE3, PRKAA1, PRKCD, PRKD3, PRKDC, PRNP, PROB1, PROC, PROP1, PROX1, PRPF4, PRPF40A, PRPF40B, PRPH, PRPSAP2, PRR14L, PRR23E, PRR36, PRR5, PRR7, PRR9, PRSS22, PRSS36, PRSS37, PRSS53, PRSS56, PRXL2B, PSD2, PSD3, PSG4, PSG6, PSG8, PSMB6, PSMC2, PSMD8, PSMD9, PSMF1, PTBP1, PTCH2, PTCHD1, PTF1A, PTGDS, PTGER4, PTGES3, PTGIS, PTK6, PTN, PTPN5, PTPN6, PTPRF, PTPRH, PTPRM, PTPRR, PTPRS, PURG, PVALEF, PYGB, PYGO2, QSOX1, RAB11FIP3, RAB19, RAB24, RAB3A, RAB42, RAB4A, RAB9B, RABAC1, RAD23A, RAD51AP1, RAD54B, RAI14, RALGPS2, RAN, RANGRF, RAP1GDS1, RAPGEFL1, RAPH1, RAPSN, RASGEF1B, RASGRP2, RASL10A, RASL11A, RASSF6, RAVER1, RAX, RBFOX2, RBP2, RBPMS, RCAN1, RCAN3, RCHY1, RCOR1, RDH8, RDX, RECQL5, REEP6, REG1A, REG3A, REG3G, RELL1, REPIN1, RERE, RFC4, RFLNA, RFTN1, RFX1, RFXANK, RGS20, RGS4, RGS6, RHBDD3, RHBDL2, RHCG, RICTOR, RILPL1, RIPOR3, RMND1, RNASE1, RNASE10, RNASE11, RNASE12, RNASE6, RNF103, RNF126, RNF145, RNF152, RNF157, RNF166, RNF207, RNF208, RNF212B, RNF225, RNF26, RNF31, RNF34, RNF38, RNF4, RNF6, ROBO3, ROMO1, ROR2, RP1L1, RPE65, RPL13, RPL17, RPL3, RPL31, RPL35, RPL36, RPL39, RPL7A, RPLP2, RPP30, RPS10, RPS3, RPS7, RPTOR, RREB1, RSPH14, RTL6, RTP5, RTTN, RUNDC1, RUVBL1, S100A13, S100A14, S100A16, S100A3, S100A7A, S100A8, S1PR2, SAA1, SAA2, SAP130, SAP30, SARDH, SATB1, SCAND1, SCG5, SCGB1A1, SCGB2A1, SCHIP1, SCML4, SCN4A, SCNN1B, SCNN1D, SCO2, SCRG1, SCRIB, SCRN3, SCUBE1, SDK1, SDR42E2, SEC23A, SEC24C, SEC31A, SELENOO, SEMA5A, SENP5, SERHL2, SERINC4, SERP1, SERPINA10, SERPINB1, SERPINB5, SERTAD3, SERTM1, SETX, SFRP5, SFT2D3, SGCD, SGCZ, SGPL1, SGSM2, SH2B1, SH2D3A, SH2D4A, SH3GL2, SH3GLB1, SHISA4, SHISAL2B, SHLD1, SHROOM2, SIAH3, SIGLEC10, SIGLEC15, SIM2, SIRT3, SIRT7, SIVA1, SIX6, SKI, SKIC8, SKP1, SLAMF9, SLC10A1, SLC10A4, SLC16A6, SLC1A5, SLC22A12, SLC22A16, SLC25A1, SLC25A16, SLC25A19, SLC25A23, SLC25A39, SLC25A40, SLC25A46, SLC25A6, SLC26A5, SLC27A1, SLC27A3, SLC32A1, SLC35B1, SLC35F3, SLC35G1, SLC38A11, SLC38A6, SLC38A8, SLC38A9, SLC39A13, SLC39A14, SLC4A11, SLC4A2, SLC4A7, SLC4A9, SLC50A1, SLC5A4, SLC60A2, SLC61A1, SLC68A1, SLC6A14, SLC6A2, SLC6A8, SLC75A1, SLC7A4, SLC7A9, SLC8A3, SLC9A5, SLC9A8, SLCO1C1, SLN, SLURP2, SLX1B, SLX4, SMAD7, SMARCA4, SMARCC2, SMARCD2, SMCO2, SMG6, SMG8, SMIM2, SMTN, SMTNL1, SNAP47, SNAPC2, SNAPC3, SND1, SNRPD3, SNRPN, SNTA1, SNX12, SNX27, SNX29, SNX8, SOAT2, SOWAHA, SP5, SP7, SPACA4, SPANXN4, SPATA13, SPATA20, SPATA31F3, SPATA4, SPATA45, SPATA46, SPDEF, SPDL1, SPDYC, SPG7, SPINK14, SPINK8, SPMAP2, SPMIP1, SPP2, SPR, SPRR2G, SPRYD4, SPSB3, SPSB4, SRD5A1, SREBF2, SRF, SRP19, SRP68, SRPX, SSBP3, SSC5D, SSTR4, SSX1, ST3GAL1, ST6GAL1, ST6GALNAC1, ST6GALNAC6, ST7L, ST8SIA5, STAC, STAT3, STIP1, STK24, STK35, STK38, STK40, STOML2, STPG4, STX18, STX1A, STXBP5L, SUGCT, SULT1A1, SUN2, SUSD5, SUSD6, SV2A, SYBU, SYCE1L, SYDE1, SYK, SYNC, SYNDIG1L, SYNJ1, SYP, SYT3, SYT4, TAAR5, TACC1, TACC2, TACR2, TAF11, TAF13, TAF15, TAF1B, TAF1C, TAF1D, TAF4, TAF5L, TAF6, TAF6L, TAF7L, TANC2, TAOK2, TARBP2, TATDN2, TBC1D13, TBC1D14, TBC1D21, TBC1D22B, TBL3, TBX1, TC2N, TCEAL6, TCEANC, TCF4, TDRD12, TEAD2, TECR, TENT5C, TES, TESK1, TET1, TEX10, TEX11, TEX13D, TEX19, TEX29, TEX47, TEX52, TEX54, TFAP2B, TFF1, TFF3, TG, TGM4, TGS1, THADA, THBS4, THOC3, THOC7, TIGAR, TIMM44, TIMM8A, TIMP4, TIPE2, TIRAP, TJAP1, TJP1, TKFC, TKT, TLE6, TLL1, TLR3, TLX3, TM7SF2, TM9SF2, TMCC3, TMEM106A, TMEM108, TMEM140, TMEM143, TMEM158, TMEM171, TMEM181, TMEM212, TMEM215, TMEM219, TMEM221, TMEM272, TMEM31, TMEM51, TMEM80, TMEM89, TNF, TNFRSF10A, TNFRSF10C, TNFRSF11A, TNFRSF1A, TNFRSF21, TNFSF12, TNFSF12-TNFSF13, TNFSF18, TNIK, TNIP1, TNNT1, TOMM40, TOMM5, TP53BP2, TP53I13, TP73, TPD52, TPD52L3, TPMT, TPPP, TPRX1, TPST2, TRAM2, TRAPPC1, TRAPPC2B, TRAPPC2L, TRAPPC3L, TREM2, TREML2, TRH, TRIB1, TRIB2, TRIM15, TRIM28, TRIM39, TRIM45, TRIM5, TRIM58, TRIM6, TRIM8, TRIOBP, TRIP6, TRMT10B, TRPC3, TRPC7, TRPM3, TRPV3, TRRAP, TSHZ1, TSNARE1, TSPAN15, TSPO, TST, TTC24, TTC38, TTC8, TTLL7, TUBA8, TUBB, TUBGCP6, TXNDC11, TYMP, TYRO3, TYRP1, TYW1B, UBASH3B, UBE2D4, UBE2J2, UBE2O, UBE2QL1, UBE2V2, UBE4B, UBFD1, UBXN7, UFC1, UFM1, UGT1A9, UMOD, UNC13A, UNC13C, UNC45A, UNC45B, UNC5C, UNC5D, UPF1, UQCRH, USE1, USP10, USP22, USP32, USPL1, UTF1, UTP23, VAMP5, VANGL2, VIPAS39, VKORC1, VOPP1, VPS13D, VPS25, VPS37A, VPS39, VPS53, VTA1, VWA3A, VWA5A, WAC, WAS, WDR24, WDR38, WDR4, WDR83, WDR88, WDR89, WDR91, WEE1, WFDC10B, WFDC11, WFDC9, WIPI1, WLS, WNT10A, WNT8A, WNT9A, WNT9B, WTAP, WTIP, XAGE3, XCR1, XIAP, XPNPEP1, XPO5, XPO6, XYLT1, YBEY, YDJC, YIPF1, YPEL2, YWHAE, YWHAZ, ZAR1, ZBTB26, ZBTB4, ZBTB7B, ZC3H7B, ZC3H8, ZCCHC2, ZCCHC4, ZDHHC1, ZDHHC11B, ZDHHC18, ZDHHC22, ZDHHC4, ZDHHC5, ZDHHC8, ZFAT, ZFHX3, ZFP37, ZFPM2, ZFYVE27, ZIC1, ZIC3, ZKSCAN1, ZKSCAN5, ZKSCAN7, ZNF101, ZNF117, ZNF17, ZNF205, ZNF207, ZNF215, ZNF25, ZNF266, ZNF28, ZNF280B, ZNF287, ZNF343, ZNF358, ZNF362, ZNF382, ZNF395, ZNF408, ZNF462, ZNF487, ZNF524, ZNF528, ZNF557, ZNF559-ZNF177, ZNF570, ZNF625, ZNF627, ZNF662, ZNF665, ZNF672, ZNF689, ZNF704, ZNF706, ZNF747, ZNF771, ZNF804B, ZNF83, ZNF852, ZNHIT2, ZNRF1, ZSCAN18, ZSCAN31, ZSCAN4, ZYX
Column: ijbsv19p2740s2.xlsx-Sheet1-Filtered_idifferentially_expressed_genes_log2_1_based_on_the_transcriptome_data_from_Chen_et_al
Caption: Supplementary table 4  Click here for additional data file

Paper: PMC10266073 (part 1 of 3)
